Paper: PMC5291837
Gene lists read by software from the paper's tables and supplementary files (Rummagene). Names were converted to human gene symbols, whatever the organism studied; row order is not kept.

Column: emm2016131a.nxml--Gene
Caption: that we have previously described.28 The primer sequences used for analysis are listed in **Table 1**  Primer sequences used for qRT-PCRFOXO3aAKTTRAILVEGFc-MycCyclin DCOX-2c-FosABCB1NF-κBSurvivinXIAPGAPDH
Genes (8): ABCB1, AKT1, GAPDH, MYC, PTGS2, TNFSF10, VEGFA, XIAP
